Paper: PMC12524312
Gene lists read by software from the paper's tables and supplementary files (Rummagene). Names were converted to human gene symbols, whatever the organism studied; row order is not kept.

Column: ijms-26-09297.nxml-Table_1-Cytokines
Genes (7): IL2 IL3 IL4 IL5 IL6 IL7 IL9
